Gene lists read by software from the paper's tables and supplementary files (Rummagene). Names were converted to human gene symbols, whatever the organism studied; row order is not kept.

Genes (5): MADCAM1 CCL19 CXCL13 ICAM1 CCL21
Column: v1.xml-Table_4-Unnamed_0

Paper: PMC3454525
